Gene lists read by software from the paper's tables and supplementary files (Rummagene). Names were converted to human gene symbols, whatever the organism studied; row order is not kept.

Genes (16): ABCA7, ARHGEF4, C1orf174, CDC42EP4, DECR2, DGKQ, DTX2, EMC10, GSTP1, KCNK7, LTC4S, MYT1L, NAPRT, PCBP3, UQCC4, ZNF875
Column: 125_2022_Article_5657.nxml--Nearest_gene
Caption: between RRBS and bisulphite pyrosequencing results for eight out of ten selected targets (Table **5**)  Validation of the RRBS results by bisulphite pyrosequencingNearest geneARRDC2PCBP3TRAF3PRDM8Histone3IL32PDGFBTOXCTDP1RGPD8

Genes (15): ATP5F1D, DFFB, DGKQ, FAM168B, GSTP1, KCNC3, LTBP3, NAPRT, PCBP3, PXDN, RUFY1, SLC39A11, TSR3, UPK3B, ZNF527
Column: 125_2022_Article_5657.nxml--Correlating_gene

Genes (9): ARRDC2, CTDP1, IL32, PCBP3, PDGFB, PRDM8, RGPD8, TOX, TRAF3
Column: 125_2022_Article_5657.nxml--Validation_results

Paper: PMC8960578
